Gene lists read by software from the paper's tables and supplementary files (Rummagene). Names were converted to human gene symbols, whatever the organism studied; row order is not kept.

Genes (330): MLLT3, PHGDH, PCLAF, SLC31A2, TFR2, MYCT1, ITGB2, GNG11, CYTL1, CXCR4, MDK, PDE5A, AMMECR1, DMTN, ITGB3, SNX5, PCDH9, ERN1, CLMB, BMP2K, PXK, SPTBN1, SMIM10, GMPR, STAM, IGSF10, MYL9, TMSB15A, HDC, ZMYND8, BEX1, PRAM1, SUCLG2, CA1, CD36, BAHCC1, PBXIP1, TSPOAP1, COBLL1, ALOX5AP, IRF1, DDIT4, LEPR, DHFR, TSC22D1, MARCKSL1, LMO4, PROS1, TENT5A, IGLL1, TAFA2, LGALSL, DDI2, SLA, ARHGAP6, AFF3, KCNH2, CMTM5, MTSS1, KBTBD11, HMMR, ZBTB16, KIFAP3, SELP, SOD2, APOC1, NLK, CAMK1, HPSE, HOPX, GLIPR1, CYTH4, PLGRKT, CLEC11A, SPECC1, CTSG, RIPOR3, CDC20, FAM178B, FLT3, GATA1, PKIG, HOXA9, TMIGD2, CCR7, MYC, ADGRE5, TNFAIP8, LTB, CSTA, TRIB2, TFPI, LAT, KALRN, KCNK17, PLXDC2, ARL4C, NIBAN1, SVOPL, UNG, NEXN, PIK3IP1, HLA-DQB1, HPGD, NBL1, NUP214, PBX1, ESAM, TNFRSF18, MCM4, CEBPD, CFD, ITGAL, CDT1, RAB31, MINPP1, SPX, CSF1, TYROBP, MS4A3, MZB1, TNFSF13B, CNRIP1, THBS1, TST, CCL5, MGST1, GBP4, NPDC1, CEBPA, HMBS, LYAR, FAM107B, CKAP2L, TIMP3, SLC40A1, TCOF1, AZU1, UBE2C, LZTFL1, F13A1, SLC2A5, FCER1A, GBP2, BIN1, PF4, LCN2, LYST, SH3BP5, NAA80, CENPH, SLC27A2, S100Z, CALR, GBGT1, MCM6, S100A11, PROM1, MCM7, IGFBP2, SLC45A3, APOE, IKZF2, CD99, LDB1, CKS1B, HLA-DQA2, TRIM22, COTL1, CLEC12A, PTPRC, GDF11, EPCAM, MPST, ACSM3, CPPED1, DHRS3, TNFSF10, TUBB1, CRIP1, VSIR, ATAD5, TUBA1B, BST2, CST7, CRHBP, TMOD1, DLC1, CCND1, RGS1, HOMER3, TREML1, BLVRB, KIT, CSF3R, MPO, RBPMS2, EXD3, LDLR, MS4A2, NKG7, DEPTOR, BTG2, EPS15L1, PACC1, TPSAB1, SPNS3, GATA2, ABCC5, SORL1, ABCC4, CD33, CASP1, TYMS, TPSB2, PRTN3, CD40LG, PDZD8, TNFAIP2, LY6G6F-LY6G6D, PSTPIP2, HLA-DPB1, BAALC, RHEX, DENND10, RAB32, CD74, VAT1, LTBP1, RNASE2, AGTRAP, SLC43A2, CEACAM4, FNDC3B, IDS, CLEC1B, RRM2, JAML, ELANE, ALAD, PLPPR3, ADGRE2, MYLK, HLA-DPA1, CTNNBL1, CD320, GLUL, ANK1, MPC2, HELLS, LYZ, H2BC21, TMEM14C, LGALS1, C1QTNF4, HLA-DMB, ITPR2, EMILIN2, TTK, ALDH1A1, MED12L, DHRS11, MCM3, ADAM28, JCHAIN, HES6, CAPG, GP1BA, CDCA7, ID2, CASP3, MCM5, MPP1, P2RX5, RAB6B, SELL, ATP6V0A2, KAZN, RUNX2, NRGN, MEF2A, CD48, HLA-DQA1, TESPA1, TFRC, HCST, EPOR, CITED4, ACY3, NPW, AVP, TUBA4A, ITGA2B, CITED2, FAM110A, CD84, HSPG2, DENND6B, S100A10, PPBP, CSF2RB, STXBP6, HPGDS, CXADR, BASP1, SPINK2, PLIN2, PRSS2, DNTT, NUDT8, GP9, GP6, CD52, RBPMS, GUCY1A1, KLF1, CPA3, HGF, STRADB, PCNA, FCGR2A, SRGN, CYTIP, STMN1, ADA, BRI3BP, NECAB1, SLC2A4RG, ID1, STXBP5
Column: mmc4.xlsx-ST4_-_DE_genes_HSPC_clusters-Unnamed_2
Caption: al., 2019, Pellin et al., 2019, Popescu et al., 2019 (Figure 2A; Figure S1E; **Table S4**)  Table S4. Genes Differentially Expressed in Each of the Louvain Clusters as Shown on the Aggregate UMAP of All 120,196 Control Plus Myelofibrosis Cells (up to 50 Genes Listed Per Cluster), Related to Figure 2Differentially expressed genes for each cluster (group A) are calculated versus all other cells (group B). Abbreviations: ExpFreqA – number of cells in cluster A expressing given gene; ExpFreqB – number of cells in all other clusters expressing given gene; TotalA / TotalB – total number of cells in group A/B; ExpFraction – Fraction of cells in group A / Group B expressing given gene

Genes (404): MARCKSL1, MASTL, MINDY1, KLF7, LGALS12, MARCHF2, DEPDC1B, CD53, KIAA0513, CD79B, KIFC1, IGFBP2, ASB9, MCM2, LGALSL, AFAP1, LITAF, SPTA1, SLC33A1, MCM10, SPC25, ALDH1A1, SNRPD2, NME4, LATS1, IGFBP7, FOXM1, CDC14B, KCNK6, RPL38, RPL36A, SLC2A3, PTTG1, SLC35B4, SYNGR1, GTSF1, NHERF2, HOXA10, SMIM5, IFITM2, CCNF, ZFP36, CXCR4, BUB1B, SPAG5, TUBB1, IL17RE, DNAJC6, DEPDC1, TOM1L2, PDGFA, ARHGEF39, CLDN5, EIF5A, MSH6, TUSC1, MMEL1, PPBP, LDLR, GINS2, MMS22L, CCNB1, ATP5ME, MESP1, TROAP, BDNF, DTL, KLF1, H2AC16, JAM3, ANXA6, PTGS2, SPDL1, NCOA4, KLF6, TSPAN15, E2F8, TPX2, GLIPR1, CEP55, SYNE3, CTSA, RNF125, MOB3C, FN3K, CCNA2, RGCC, RCSD1, ANLN, CARMIL1, MCM6, AGPAT4, UQCRQ, RPS10, FCER1A, CAMK1, IGLL1, MRPS26, SCN1B, RPLP2, RPS21, HLA-DQA1, TESC, EGR1, H2AC13, CXCL5, XYLT2, KIF11, APPL2, CDC25C, RPL22, G2E3, TMEM40, CFAP45, KIF20A, CDKN3, ATP5MF, TAOK1, AURKB, HJURP, PPIA, KLHL23, WFDC1, KIF4A, KAZN, XRCC2, UBXN8, HLA-DMB, KIF23, ID1, SORL1, NLRC5, MANF, PIK3IP1, H1-3, CXCL3, RPS24, PPIB, SH3BGRL2, SMOX, PTPRJ, TOP2A, KNSTRN, EVI2B, SACK1D, NUSAP1, KLF2, CASS4, C19orf33, TMEM158, RPL30, HOPX, NOLC1, MCM3, CDC20, CHAF1A, PCSK6, NDUFB11, KIF18B, CPA3, AQP10, E2F2, DGKD, ZMYND19, ATP8B4, FOSB, AVP, RPL35, ASPM, CMTM2, MIF, PABPC4, MXD3, WNT11, JUNB, PLPP3, H3C2, ARHGAP11B, DLGAP5, CCDC68, PRR11, RRM2, RGS3, UBA52, NEK2, C1QTNF4, SAPCD2, GNG11, RPL37, TMEM140, CDCA7, QRSL1, BAALC, H2AC12, WDR62, H4C3, PIMREG, OSBP2, MMD, KIF14, TNFSF10, RPS26, ICAM3, CDCA4, HMMR, SH3BP5, RPL32, TNNC2, FAM117A, VEGFB, FOS, DNAJB9, NR4A2, SLC16A3, CD44, RPS15, TPSAB1, C1orf56, ZBTB10, HELLS, HBG2, PBK, RPS12, ZBTB4, ZBTB8A, TMSB15A, C12orf75, JUN, MATK, NT5C3B, SKA1, PLK3, HERPUD1, CXCL8, TNF, INPP1, H2AC14, CDT1, RPS5, SLC25A46, INCENP, UNG, E2F7, CCNB2, CORO1A, TRAF5, FHL1, CLEC2L, ERG, PEAR1, HMGN2, PTMS, BST2, IFITM3, VPS25, GADD45G, MYDGF, AURKA, NDC80, ATF3, FAM216A, BUB1, RMI2, TPST1, CSF3R, RHOB, TIPIN, C1orf216, ACRBP, PDZK1IP1, NFKBIA, REEP4, COTL1, IER2, SLC15A4, PROM1, PMAIP1, KSR1, SOX4, USP38, H2AC6, MGAT4A, EREG, SNN, GRAP2, TMEM97, NUS1, CDK1, TPCN1, HBD, BTG2, FBXO5, FRMD4B, TAFA2, CDC25B, PSME1, MAFF, RELCH, H1-4, CRHBP, F13A1, RAMP3, CD74, RTKN2, H2AC20, HSH2D, NFIA, RPLP0, SGO2, GBP2, PSRC1, F2RL3, MCL1, UBE2S, MCM5, CDCA8, NUF2, SKA3, LRRC32, IRS2, NRGN, AHNAK, DUSP1, ARID5A, KIF2C, STUM, TOMM7, PTGIR, CDCA2, HLA-DRA, ZFP36L2, TK1, SELL, NR2C2AP, RPL6, CDKN1C, RNF11, ADRA2A, PTCRA, RPL24, BRI3BP, CDCA3, CD68, RPS28, RIPOR3, UBE2C, CCL5, FKBP4, PLK1, MKI67, DIAPH3, PDGFB, PDE3A, SPARC, GTSE1, CENPA, BORA, ADGRE5, ARL4A, CAPN2, RPL28, MTMR10, LAIR1, LBR, PIEZO2, KCNE3, H1-5, PPFIBP1, SPRYD4, RPL12, CTTN, MAP3K7CL, CDK2AP1, PET117, CITED2, SLC33A2, MYL9, HTR2A, BCL7A, RPS19, SMAD3, CAPG, CD69, PLAC8, ZFP36L1, ADAM28, PREB, EFNB1, ESCO2, HLA-DQB1, CENPE, HMGA1, DGKG, SPINK2, CD36, AFMID, KDM2B, YBX1, PSEN2, TRIM22, RACGAP1, PLEKHO1, CDCA5, SLC27A2
Column: mmc5.xlsx-ST6_-_DE_genes_MF_MkP_clusters-Differentially_expressed_genes_in_each_Louvain_cluster_in_UMAP_of_MF_megakaryocyte_progenitors
Caption: values and log2FC to select up to 50 genes per cluster (Tables S4 and **S6**)  Table S6. Genes Differentially Expressed in Louvain Clusters as Shown on the UMAP of Myelofibrosis Megakaryocyte Progenitor Cells, Related to Figure 5Differentially expressed genes for each cluster (group A) are calculated versus all other cells (group B). Abbreviations: ExpFreqA – number of cells in cluster A expressing given gene; ExpFreqB – number of cells in all other clusters expressing given gene; TotalA / TotalB – total number of cells in group A/B; ExpFraction – Fraction of cells in group A / Group B expressing given gene

Paper: PMC7217381
